Paper: PMC10959923
Source: Rummagene, which extracts columns of genes from supplementary tables. Genes are given as human symbols even where the study used another organism, and not in the table's order.

Column: 41536_2024_352_MOESM1_ESM.pdf-2-Gene_symbol
Genes (17): DCX, GFAP, GLI1, GLI2, HIP1, ISL1, MAP2, MNX1, NKX2-2, NKX6-1, PAX3, PAX6, PTCH1, SHH, SOX1, SOX2, SUFU
